Paper: PMC12808549
Source: Rummagene, which extracts columns of genes from supplementary tables. Genes are given as human symbols even where the study used another organism, and not in the table's order.

Column: gkaf1513.nxml-Table_1-Gene
Genes (17): ALDH3B1, BMP4, CDC20, CDH1, COX10, DCUN1D5, DHX37, KLF4, PHB2, PMEPA1, PRKD2, PTK6, RNF217, SPHK2, TGFB3, TOPORS, UBE2S
